Paper: PMC5507577
Source: Rummagene, which extracts columns of genes from supplementary tables. Genes are given as human symbols even where the study used another organism, and not in the table's order.

Column: v1.xml-Table_1-Genes_in_Region
Genes (7): ALKAL1, GMDS, GPHN, MCC, NALF1, PSAT1, USP31
